Gene lists read by software from the paper's tables and supplementary files (Rummagene). Names were converted to human gene symbols, whatever the organism studied; row order is not kept.

Genes (11): CXCL8, EFNA1, ESM1, FASN, FOXP3, IL1B, ITGA5, NRP1, TGFA, TNF, ZIC2
Column: Table2.xlsx-附表2_lasso分析结果文件-Supplementary_Table_S2_Candidate_genes_retained_by_LASSO-penalized_Cox_regression

Genes (6): EFNA1, FASN, FOXP3, IL1B, NRP1, ZIC2
Column: Table3.xlsx-附表3_target_gene_risk_group_cor-Unnamed_1

Genes (480): ACKR3, ACKR5, ACTN4, ACVR2B, ACVRL1, ADAM17, ADAM9, ADAMTS1, ADAMTS14, ADAMTS2, ADAMTS3, ADAMTSL1, ADIPOQ, ADM, ADM2, AGGF1, AGTR1, AGTR2, AKIP1, AKT1, ALCAM, ALKBH5, ANG, ANGPT1, ANGPT2, ANGPTL2, ANXA2, APLN, APLNR, APOA1, AR, AREG, ARF6, ARNT, ATG7, BACH1, BCL2, BCL6, BDNF, BECN1, BIRC3, BMP10, BMP6, BMPR2, BMX, BRAF, BSG, CALCRL, CALR, CAV1, CBL, CCBE1, CCL19, CCL2, CCL21, CCL26, CCL5, CCL8, CCM2, CCN2, CCN4, CCNE1, CCR7, CD151, CD24, CD274, CD36, CD44, CD82, CD9, CDH1, CDH11, CDH5, CDK5, CDKN1A, CDKN1B, CDKN2A, CEACAM1, CEBPD, CLEC14A, CLEC1B, CMA1, CNTN1, COL18A1, COL3A1, COX5A, CPT1A, CREBBP, CRK, CSF2, CSF3, CSNK1E, CTNNB1, CXCL10, CXCL11, CXCL12, CXCL13, CXCL14, CXCL5, CXCL8, CXCL9, CXCR2, CXCR3, CXCR4, CXCR5, CYP26B1, DAB2IP, DDR1, DDX17, DEFB103B, DLL4, DUSP19, ECM1, EDN1, EDNRB, EFNA1, EFNB2, EGF, EGFR, EIF4E, ELAVL1, ELK3, EMILIN1, EMILIN2, ENG, EPAS1, EPCAM, EPHA2, EPHB4, ERBB2, ESM1, ETS1, ETV4, EZR, F2RL1, F2RL2, F8, FABP5, FASN, FBN1, FGD5, FGF2, FGF4, FGFR1, FGFR2, FGFR3, FLT1, FLT4, FN1, FNDC1, FOLH1, FOXC1, FOXC2, FOXF2, FOXK1, FOXP2, FOXP3, FRS2, FURIN, FXYD5, FZD6, GATA2, GATA6, GDF15, GDF2, GH1, GHR, GLI1, GLMN, GPI, GPR151, GRB2, GREM1, GSK3B, HAVCR2, HDAC1, HDAC5, HGF, HIF1A, HMBOX1, HMGB1, HMOX1, HNF4A, HNRNPA1, HOXD10, HOXD8, HPSE, HSP90AA1, IAPP, ID1, ID2, IFITM2, IGF1, IGF1R, IGF2, IGFBP1, IGFBP7, IL13, IL17A, IL17F, IL1A, IL1B, IL1RN, IL24, IL4, IL6, IL7, IL7R, ILK, INHA, INHBA, IRS1, ISG15, ITGA1, ITGA2, ITGA4, ITGA5, ITGA6, ITGA9, ITGAX, ITGB1, JAK1, JAK3, JAM3, JPT1, JUN, KDR, KLHL6, KPNA4, KRAS, KRIT1, KRT10, LAMC2, LBX1, LCN2, LCP1, LDHA, LEP, LGALS1, LGALS8, LGALS9, LIMA1, LIMS1, LMO2, LOXL2, LPAR1, LPAR3, LTB, LTBR, LYVE1, MACC1, MAFB, MAP2K1, MAPK1, MAPK10, MAPK14, MAPK3, MAPK8, MCAM, MCPH1, MET, MIA, MIA3, MKI67, MLANA, MMP13, MMP14, MMP2, MMP9, MMRN2, MTA1, MTOR, MUC1, MUC20, MX1, MYC, MYCN, MYO5A, NCAM1, NCOR1, NDP, NECTIN4, NES, NFATC1, NFE2L2, NFKB1, NFKBIA, NGF, NKX2-1, NKX3-1, NLRC4, NME1, NOS1, NOS2, NOS3, NOTCH1, NOTCH4, NOVA2, NOX4, NOX5, NPTX1, NR2F1, NR2F2, NR3C1, NRG1, NRP1, NRP2, NTAN1, NTN4, NTRK2, OLR1, PABPC4, PANX1, PAPSS1, PCNA, PCSK5, PCSK6, PCSK7, PDCD10, PDGFA, PDGFB, PDGFC, PDGFRA, PDGFRB, PDPN, PECAM1, PELI1, PF4, PF4V1, PFKFB3, PGF, PIK3CA, PIK3CD, PIK3R1, PIM1, PIM3, PKD1, PKD2, PLA2G10, PLA2G2A, PLAU, PLG, PLPP3, PLXNA1, PLXNB1, PLXNC1, POSTN, PPFIBP1, PPP3CB, PRMT5, PROM1, PROX1, PRPF6, PSIP1, PTBP3, PTEN, PTGER1, PTGER4, PTGES, PTGS1, PTGS2, PTK2, PTP4A3, PTPN14, PTPRM, RAB10, RAC1, RACK1, RAF1, RAMP2, RAMP3, RASSF8, RB1, RELA, RETN, RHO, RHOA, RHOC, RIOX2, RNF180, ROBO1, RPL6, RPS6KB1, RSPO2, RUNX2, S1PR1, S1PR3, SCARA5, SDC1, SEMA3A, SEMA3C, SEMA3F, SEMA4C, SEMA4D, SEMA7A, SENP2, SERBP1, SERPINA4, SERPINE1, SERPINE2, SHH, SIRT1, SIRT2, SIX1, SKIL, SKP2, SLIT2, SMAD4, SMARCA4, SOCS1, SOD3, SOX17, SOX18, SOX7, SP1, SP3, SPARC, SPHK1, SPINT1, SPRR1B, SRC, SRPX2, SRY, STAT2, STAT3, STAU1, STYK1, SULF2, SVEP1, SYCP3, SYK, TBK1, TBL1XR1, TBX1, TEAD4, TEK, TERT, TGFA, TGFB1, TGFB2, TGFB3, TGFBI, TGFBR1, THBS1, THBS2, THRB, TIAM1, TIE1, TIMP1, TIMP2, TIMP3, TLR4, TNC, TNF, TNFAIP6, TNFRSF1A, TNFRSF6B, TNFSF11, TNFSF15, TP53, TRAF2, TRAF6, TRIM3, TRPV1, TSC2, TSG101, TSLP, TWIST1, TYMP, TYR, U2AF2, VANGL1, VASH1, VEGFA, VEGFB, VEGFC, VEGFD, WNT5B, YAP1, ZIC2
Column: Table1.xlsx-Sheet1-List_of_lymphangiogenesis-related_genes_LYMRGs_n_660_curated_from_GeneCards_and_published_studies

Paper: PMC13571821
